Source: Rummagene, which extracts columns of genes from supplementary tables. Genes are given as human symbols even where the study used another organism, and not in the table's order.

Genes (19): H4C2 H4C11 H3C12 H2AC21 H2AC14 H3C1 H2AC16 H3C10 H1-4 H4C1 H3C14 H2AC12 H3C2 H2BC26 H1-5 H4C12 H2AC4 H3C11 H2BC14
Column: IJG2017-6202567.nxml--Gene
Caption: associated with the expression of the 29 histone genes (P < 2.97 × 10−10; **Table 1**)  Genome-wide associations of SNPs with expression of histone genesHIST1H4BHIST1H4AHIST1H2BMHIST1H1BHIST1H2AJHIST1H2ALHIST2H2ABHIST2H3CHIST1H4KHIST1H4JHIST1H3HHIST1H3IHIST3H2BBHIST1H2AMHIST1H3J

Genes (15): H2AC14 H2BC26 H4C1 H2AC16 H3C14 H2BC14 H4C11 H3C12 H3C10 H3C11 H4C2 H2AC21 H1-5 H4C12 H2AC17
Column: IJG2017-6202567.nxml--Genetic_associations

Paper: PMC5591967
